Paper: PMC11046865
Gene lists read by software from the paper's tables and supplementary files (Rummagene). Names were converted to human gene symbols, whatever the organism studied; row order is not kept.

Column: 12964_2024_1629_MOESM1_ESM.docx-0-Genes
Genes (57): POU5F1 TP63 CCND2 SMAD7 TWIST1 RUNX2 FN1 AXIN2 IRX4 BMP4 FGF1 DKK1 ARHGAP24 CLDN1 SNAI2 SOX2 SIX1 PAX1 HOXA3 VIM CDH2 CXCL12 GRHL1 JUN ISL1 BMP2 GAPDH MEIS1 LGR5 MAFB FGF8 FOXC2 KRT18 LEF1 TEAD3 EPHB2 RUNX1 DMRT2 MMP2 EOMES FOXA1 GATA6 HEY1 FGF10 SHH CD44 KLF5 NANOG TMEM88 SOX9 GATA4 SP5 FOXA2 FOXM1 FOXC1 TBX3 SOX17
